Paper: PMC11903304
Gene lists read by software from the paper's tables and supplementary files (Rummagene). Names were converted to human gene symbols, whatever the organism studied; row order is not kept.

Column: 41586_2024_8539_MOESM3_ESM.xlsx-Ext_Data_Fig_6-Unnamed_17; 41586_2024_8539_MOESM3_ESM.xlsx-Ext_Data_Fig_6-Unnamed_18
Genes (11): SLC2A12, FAM184A, ANO5, ACTA1, SERAC1, PPP1R14C, MTURN, MTCL3, OSBPL6, KHDRBS3, LIN28B
